Source: Rummagene, which extracts columns of genes from supplementary tables. Genes are given as human symbols even where the study used another organism, and not in the table's order.

Genes (102): ABCC2, ADGRL2, ANKS1B, APOE, ASB3, AUTS2, BCL11A, CAB39L, CACNA1C, CADM2, CDH23, CPN1, CRISPLD1, CSE1L, CUL9, DARS1, DOC2A, DPCD, DPP4, DRD2, DSG1, EPHB1, ERLIN1, EXOC4, FBXO31, FBXW4, FURIN, GATAD2B, GPR75-ASB3, GRIN2A, HTRA1, IP6K2, KATNIP, KCNAB2, KCNJ3, KIAA0825, L3MBTL2, LDB1, LINC02210-CRHR1, LMTK1, LRP1B, MAPT, MAST4, MEF2C, NAV1, NEK4, NFATC1, NFIC, NOL4L, NPAS3, NSF, NT5DC2, OGA, PAX3, PDZD2, PEF1, PHF20L1, PHF7, PLEKHA1, PLEKHM1, POLR3A, PREX1, PROX1, PRXL2A, PTPRK, RANGAP1, RASSF3, RBFOX1, RBX1, RFT1, RFX2, RIMS4, SEMA3E, SFMBT1, SIPA1L3, SLC22A23, SLC24A2, SLC41A1, SLC4A10, SLC9A9, SPATA2, SPCS1, SRPK2, SSBP2, STIMATE, STIMATE-MUSTN1, STX1B, SUCLA2, TBC1D5, TBX6, TET2, THSD7B, TLCD3B, TMEM170B, TMTC4, TOMM40, TSNARE1, TSPAN14, TTBK1, USP4, VRK2, WBP1L
Column: pone.0272368.s004.xlsx-Indep_index_EF_SNPs_annot-Overlapped_Gene
Caption: associated with executive function, EF at the genome-wide association threshold (p<5x10-6) across 5 studies (**S4 Table**)  Index EF SNPs and pathways.(XLSX)  Click here for additional data file

Genes (484): ABCB9, ABCC2, ADAM12, ADAMTS6, ADAR, ADCY2, ADGRB1, AFF3, AGBL4, AGK, AK5, AKAP6, ALMS1, ANAPC4, ANKRD45, ANKS1B, APBA1, APC, ARB2A, ARFGEF2, ARHGAP1, ARHGAP15, ARHGEF11, ARID1B, ARID5B, ARL17A, ARL17B, ARL6IP5, ARPP21, ARSI, ATAD2B, ATG13, ATP6V1G2, ATRNL1, ATXN1, ATXN2, ATXN2L, ATXN7L2, AUTS2, B4GALT2, BAIAP2, BCL11A, BLOC1S2, BRAP, BRWD1, BTBD1, BTN2A1, BTN2A2, BTN3A1, BTN3A2, CA10, CACNA1E, CACNA1I, CACNA2D2, CACNA2D3, CACNA2D4, CACNG7, CADM2, CALN1, CALU, CAMK1G, CAMKMT, CAMTA1, CAP2, CCDC3, CCDC85A, CCDC92, CCT7, CDC27, CDH2, CDH4, CDH7, CDH8, CDHR4, CDK2AP1, CDKAL1, CELSR3, CEP57, CEP72, CFAP251, CFAP99, CKAP4, CLCN2, CLIP4, CLN3, CLSTN2, CNBD2, CNTN5, COG5, COL11A1, COL16A1, COL25A1, CORO1C, COX7B2, CPEB1, CPN1, CPNE1, CPVL, CRTC3, CSMD1, CSRNP3, CTNNA2, CTNND1, CUX2, CYB561D1, CYP2D7, DBN1, DCAF5, DCC, DCDC2, DDN, DDX27, DERA, DGKZ, DHRS11, DISC1, DLGAP2, DNAH1, DNAH10, DNAI4, DNAJC27, DOCK2, DOK6, DOT1L, DPP4, DSP, DYSF, EEA1, EFL1, EFNA5, ELAVL2, ELFN2, ELOVL7, ELP6, ENPP3, EPB41, EPHA3, EPHA5, ERBB3, ERBB4, ERG, ERI3, ERLIN1, ESAM, ESRRG, EXD3, EXOC4, EXT1, FAM193A, FAM228B, FAM234A, FARP1, FBXL17, FGD4, FHIP1A, FLOT1, FLOT2, FNBP4, FNIP2, FOXH1, FOXN3, FOXO3, FOXO6, FOXP1, FSCN3, FSTL5, GABRA2, GABRB1, GAD1, GAS2, GATAD2B, GATB, GBF1, GDA, GFAP, GIPC2, GKAP1, GLCCI1, GMDS, GOSR1, GPD2, GPR155, GPR26, GPX7, GRIA1, GRIA4, GRID2, GRIN2A, GRIN3A, GRK6, GSDMA, H2BC15, HABP4, HACD3, HBEGF, HCRTR1, HERC3, HLA-B, HOMER2, HSF5, IGF2BP1, IGF2BP2, IGF2R, IGSF9B, IKZF4, IL27, IMMP2L, IP6K1, ITSN2, IVD, JMJD1C, KALRN, KANSL1, KCNB1, KCNC2, KCNJ3, KCNJ6, KIAA1328, KIF16B, KIF17, KIT, KLHL2, LARGE1, LCORL, LDB1, LINC02210-CRHR1, LMF1, LONRF2, LRP1B, LRP4, LRPPRC, LRRC14, LRRC37A2, LRRC8D, LRTM2, MACROD1, MACROD2, MAN2A1, MAP4, MAP9, MAPT, MAST3, MAST4, MCTP1, MED27, MEF2C, METAP1D, METTL13, MGAT3, MMACHC, MRC2, MRPL33, MSH5, MTMR2, MTMR4, MUTYH, MXRA7, MYBPHL, MYH11, MYH15, MYL4, MYLK, MYO6, N4BP2, NAGPA, NAV1, NCAM1, NCAM2, NCAPG, NCF2, NDUFA2, NDUFAF2, NEGR1, NET1, NETO1, NFATC2IP, NFIX, NGEF, NKAIN2, NKIRAS1, NMNAT2, NOVA1, NPAS1, NPIPB8, NR1D2, NREP, NRL, NRXN1, NSF, NSG2, NT5DC2, NTNG2, NTRK3, OGA, OLA1, OLFM4, OPRL1, OR5V1, PAFAH1B1, PALM, PARD3B, PBRM1, PC, PCDH17, PCK2, PCYOX1, PDE12, PDE1C, PDE4D, PEF1, PFN2, PGPEP1, PHF20, PIK3R2, PIP5K1B, PITPNM2, PITPNM3, PLCB1, PLCL1, PLCL2, PLXNA2, PM20D1, POM121L2, POU3F2, POU6F2, PPA2, PPM1E, PPP3R1, PRDM11, PRDM14, PREX1, PRKAR2A, PRKCE, PRKD1, PRR16, PSMA5, PTBP2, PTCH1, PTPRF, PTPRK, PTPRN2, PTPRO, PTPRT, PURG, QNG1, QTMAN, RABGAP1L, RAI1, RALYL, RBFOX1, RBKS, RBL2, RBM6, RBMS1, RECQL4, REEP3, REEP5, RERE, RFTN2, RHOA, RIMS2, RNF182, RNF4, RNF43, RORA, RPH3A, RUNX1T1, SAMD3, SATB2, SAXO2, SBK1, SCG3, SCN2A, SEH1L, SEMA3F, SEMA6D, SETD2, SFMBT1, SGCZ, SGF29, SH2B3, SH3RF3, SHANK3, SHISA9, SIX3, SKAP1, SLC22A23, SLC35D2, SLC39A11, SLC39A8, SLC4A10, SLC60A1, SLCO3A1, SMARCAL1, SMG7, SNAP91, SND1, SNX29, SORCS3, SOX5, SOX6, SPATS2L, SPEG, SPI1, SREBF2, SRPK2, ST3GAL3, STAB1, STAG1, STIMATE, STIMATE-MUSTN1, STIP1, STOX1, SUCLA2, SULT1A1, SUPT4H1, SYNGR1, SYT1, TAFA2, TAOK1, TASOR, TCF20, TCF7L2, TEAD1, TENM2, TENM4, TET1, TET2, TEX14, TGFBRAP1, THRB, THSD7B, TIAM2, TIGIT, TLE3, TMBIM6, TMEM170B, TMEM200A, TMEM245, TNIK, TNRC6A, TNRC6C, TOMM40, TPPP, TRAIP, TRIB3, TRIM31, TRIOBP, TSNARE1, TTC28, TTC29, TUBA1C, TUBD1, TUSC3, TUT4, UBE2E1, UBE2E2, UBN1, USP10, USP50, UTP25, VAC14, WNT3, WNT4, WRAP53, WRN, WWP2, XPO4, XRCC6, YWHAE, ZBTB45, ZBTB7A, ZEB2, ZFHX3, ZFTRAF1, ZFYVE1, ZMIZ2, ZNF19, ZNF335, ZNF385B, ZNF536, ZNF638, ZNF746, ZNF800
Column: pone.0272368.s003.xlsx-Indep_index_g_SNPs_annot-Overlapped_Gene
Caption: found to be associated with general intelligence (general cognitive ability), g, across 12 studies (**S3 Table**)  Index g SNPs and pathways.(XLSX)  Click here for additional data file

Paper: PMC9576059
